Gene lists read by software from the paper's tables and supplementary files (Rummagene). Names were converted to human gene symbols, whatever the organism studied; row order is not kept.

Genes (8): ADCY1, ADCY2, ADCY3, ADCY4, ADCY5, ADCY6, SCN2A, SCN3A
Column: materials-15-05839.nxml--Symbol_of_Concrete
Caption: α, and A300, characterizing the air void system in hardened concretes, are presented in **Table 7**  AVPNAC1AC1NAC2AC2NAC3AC3NAC4AC4NAC5AC5NAC6AC6

Paper: PMC9456672
